Paper: PMC4113556
Source: Rummagene, which extracts columns of genes from supplementary tables. Genes are given as human symbols even where the study used another organism, and not in the table's order.

Column: v1.xml-Table_1-KLFs
Genes (6): KLF11 KLF15 KLF4 KLF6 KLF7 KLF9

Column: v1.xml-Table_2-KLFs
Genes (7): KLF11 KLF2 KLF4 KLF5 KLF6 KLF8 KLF9
